Paper: PMC12444847
Source: Rummagene, which extracts columns of genes from supplementary tables. Genes are given as human symbols even where the study used another organism, and not in the table's order.

Column: ALL-80-2646-s001.docx-1-Genes
Genes (102): FLT3, NFKBIE, PTPRD, DNMT3A, ID3, BCORL1, GNAS, PHF6, H1-5, KMT2D, SPEN, SH2B3, TET2, RUNX1, ETNK1, SGK1, BRAF, BCOR, BRCA1, CXCR4, NPM1, ASXL1, CREBBP, B2M, CCND1, NF1, ETV6, JAK1, POT1, CBL, TENT5C, PAX5, MYC, JAK2, IDH2, CSF3R, RB1, GNA13, WT1, MPL, UBR5, KLHL6, KDM6A, GATA2, MEF2B, RAD21, EZH2, ATR, CUX1, TCF3, MAP2K1, RHOA, RET, MYD88, NRAS, STAT5B, KLF2, SETBP1, ZRSR2, CALR, BCL2, CCND3, KIT, SMC3, BIRC3, NOTCH2, NOTCH1, CD79B, PTPN11, CDKN2A, SRSF2, IDH1, SF3B1, IKZF1, TRAF3, ARID1A, FOXO1, ATM, XPO1, BTK, U2AF1, PIK3CA, CHEK2, DIS3, CEBPA, STAT3, PLCG2, KMT2C, CARD11, EP300, TNFRSF14, DDX3X, STAG2, PTEN, SOCS1, PPM1D, JAK3, TP53, KRAS, ALK, FBXW7, ABL1

Column: ALL-80-2646-s001.docx-2-Gene
Genes (11): SOCS1, RB1, EP300, ATR, PIK3CA, CREBBP, KDM6A, MEF2B, KMT2C, CEBPA, KMT2D

Column: ALL-80-2646-s001.docx-6-Gene
Genes (7): KMT2C, KMT2D, PIK3CA, SOCS1, ATR, RB1, CEBPA
